Paper: PMC9062084
Source: Rummagene, which extracts columns of genes from supplementary tables. Genes are given as human symbols even where the study used another organism, and not in the table's order.

Column: DataSheet1.docx-8-Unnamed_0
Caption: Click here for additional data file
Genes (24): SLC1A2, ABAT, INA, GABRG2, GABRD, VEGFA, GABRA4, CSPG4, GRIN1, SLC32A1, CALB1, OLIG2, GABRA3, GABRA2, PVALB, GLS, GRIN2C, DLG4, GAD2, MBP, GABRA5, SST, RBFOX3, GABRA1
